Paper: PMC12405853 (part 2 of 3)
Source: Rummagene, which extracts columns of genes from supplementary tables. Genes are given as human symbols even where the study used another organism, and not in the table's order.

Column: bcd-24-0327_supplementary_table_3_suppst3.xlsx-RUNX1C_rep1-Nearest_Ensembl
Genes (2011): A4GALT, ABCB4, ABCB9, ABCC1, ABCD2, ABCD3, ABHD12B, ABHD2, ABI1, ABI3, ABLIM1, ABLIM2, ABR, ABTB2, ABTB3, ACAA1, ACP3, ACSBG2, ACSL1, ACSL5, ACSL6, ACTB, ACTL7B, ACTR3C, ADAM30, ADAM8, ADAMTS10, ADAMTS14, ADAMTS15, ADAMTS17, ADAMTS8, ADAR, ADARB1, ADAT1, ADGRA2, ADGRF1, ADGRF3, ADGRF4, ADGRG1, ADGRG7, ADRA1D, ADRB1, ADTRP, AFF1, AFF3, AGAP6, AGL, AGPAT3, AGTPBP1, AIDA, AIPL1, AIRIM, AJAP1, AK4, AKAP13, AKAP8L, AKNA, AKT3, ALDH2, ALG11, ALG1L2, ALK, ALOX5, ALOX5AP, ALX4, AMBP, AMBRA1, AMPD2, AMPD3, AMZ1, ANK2, ANK3, ANKFN1, ANKFY1, ANKIB1, ANKLE2, ANKRD33B, ANKRD36B, ANKRD45, ANO1, ANO4, ANO5, ANTXR2, ANXA10, ANXA11, ANXA13, ANXA6, APBA2, API5, APOA1, APOBEC1, APOBR, APOL4, APTX, ARAP2, ARF3, ARFGAP2, ARHGAP1, ARHGAP12, ARHGAP18, ARHGAP22, ARHGAP27, ARHGAP45, ARHGAP9, ARHGEF10, ARHGEF10L, ARHGEF18, ARHGEF2, ARHGEF3, ARHGEF37, ARID3B, ARID5A, ARIH2, ARL4C, ARMC2, ARMCX4, ARNT, ARSB, ARSG, ASAP1, ASAP2, ASCC3, ASCL4, ASGR2, ASNS, ASXL1, ATAD2B, ATF7IP, ATG13, ATG9A, ATOH8, ATP12A, ATP1A4, ATP2A1, ATP2A2, ATP2B1, ATP6V1C1, ATP8B4, ATXN1, AURKAIP1, AVPI1, AXDND1, AXIN1, AZIN2, B3GAT1, B3GNT2, B4GALT6, B4GALT7, BAIAP2, BAK1, BARHL1, BATF3, BAZ1B, BBS10, BBS2, BCAN, BCAR1, BCAS3, BCL11A, BCL11B, BCL2, BCL2L10, BCL2L11, BCL2L14, BCL3, BCL6, BCOR, BDNF, BFSP1, BHLHA15, BHLHA9, BHLHE23, BLVRB, BMAL1, BMERB1, BMF, BMP5, BNIP3L, BPI, BRCA2, BRD1, BRD2, BRD9, BRF2, BRI3BP, BRPF3, BTBD7, BTF3L4, BTN2A2, BTRC, BZW1, C10orf105, C10orf71, C11orf91, C14orf180, C17orf67, C19orf33, C1orf105, C1orf21, C1orf53, C2orf42, C3, C5AR1, C6orf62, CABLES1, CABP7, CACNA1D, CACNA1E, CACNA2D3, CACNB4, CACYBP, CALD1, CALHM3, CAMK1, CAMKV, CAMSAP1, CAMSAP2, CAND1, CAPN13, CARS2, CAT, CBFA2T3, CBFB, CCDC112, CCDC152, CCDC170, CCDC172, CCDC57, CCDC60, CCDC71, CCDC71L, CCDC82, CCDC97, CCIN, CCL16, CCL17, CCL2, CCL23, CCL3, CCL3L3, CCN2, CCN4, CCND2, CCND3, CCNI, CCNJL, CCPG1, CCR1, CCR2, CCR6, CCSER2, CCT2, CCT5, CCT8, CCZ1B, CD164, CD1A, CD1C, CD200, CD28, CD2BP2, CD300A, CD300LF, CD34, CD47, CD48, CD5L, CD68, CD70, CD72, CD82, CD83, CD86, CDA, CDC42EP3, CDC42EP4, CDC42EP5, CDCP1, CDH1, CDH23, CDIN1, CDK19, CDK5RAP2, CDK5RAP3, CDKAL1, CDKN1B, CDR2, CDS2, CDY2B, CEACAM1, CEBPA, CEBPG, CEL, CENPO, CENPS-CORT, CEP170, CEP192, CEP290, CEP63, CEP68, CEP83, CERCAM, CFAP46, CFAP61, CFH, CFP, CGGBP1, CHD6, CHD7, CHI3L1, CHKA, CHODL, CHP2, CHRAC1, CHRNA1, CHRNB3, CHST1, CHST12, CHST13, CHST15, CHST2, CHSY1, CIITA, CIROZ, CLCN7, CLDN12, CLDN3, CLDND2, CLEC16A, CLEC3B, CLIC5, CLNK, CLPTM1L, CMA1, CMSS1, CMTM8, CNIH3, CNKSR3, COA7, COL11A1, COL13A1, COL16A1, COL22A1, COL23A1, COL26A1, COL2A1, COL6A3, COL8A1, COLEC12, COLGALT2, COMMD8, COPS4, COQ2, COQ7, CORO1C, COX4I2, COX7A2L, COX8C, CPAMD8, CPAP, CPLANE2, CPM, CPNE2, CPNE5, CPPED1, CPQ, CPZ, CRABP1, CRACR2A, CRADD, CRB2, CREB3L2, CREB5, CREBZF, CRHBP, CRIP3, CRLF2, CRTAM, CRTC3, CRY1, CRYBA1, CRYBB3, CRYBG1, CRYL1, CSF1, CSGALNACT1, CSK, CSMD3, CSNK2A3, CSNK2B, CSPG4, CSRP1, CTDNEP1, CTIF, CTNNA2, CTNNB1, CTNNBIP1, CTNND2, CTSL, CTSZ, CTTN, CUEDC1, CUL2, CUL4A, CUX1, CWH43, CX3CR1, CXCR4, CXCR5, CXXC5, CYB561A3, CYB5B, CYB5D1, CYBB, CYBC1, CYP17A1, CYP51A1, CYRIA, CYSLTR2, CYTH3, CYTIP, DAB1, DAP, DARS1, DCAKD, DCLRE1C, DCP1B, DCPS, DCSTAMP, DCUN1D2, DDA1, DDI1, DDX18, DDX27, DEDD, DEFB115, DEFB128, DEK, DELE1, DENND1A, DENND4A, DENND6A, DEPTOR, DESI2, DHFR, DHRS12, DHRS4L2, DHX57, DIPK2A, DLX2, DMBX1, DMRT1, DMXL1, DNAAF11, DNAH17, DNAJB12, DNAJB6, DNM1L, DNPEP, DOCK1, DOK2, DPEP2, DPF1, DPH3, DPP6, DPYSL2, DRC10, DRD1, DTX1, DTYMK, DUSP10, DUSP16, DUSP22, DUSP5, DUX4, DYNC1H1, DYNC1I1, DYNC1LI2, DYRK1B, E2F3, EBF2, EBLN1, ECE1, ECHDC2, ECPAS, EDIL3, EDN1, EDN2, EEA1, EED, EEF1A1, EEIG2, EFCAB12, EFCAB13, EFHB, EFNA5, EFNB2, EGFLAM, EGR2, EGR3, EHF, EIF2S2, EIF4E, ELF1, ELF3, ELK3, ELK4, ELL2, ELMO1, ELMO2, EMB, EMC10, EMC2, EMC3, ENAH, ENDOU, ENPP2, EOMES, EP400, EPAS1, EPC2, EPHA6, EPM2A, EPS8L3, EQTN, ERBIN, ERCC1, ERCC4, ERMAP, ERO1A, ESF1, ESPNL, ETF1, ETS1, EVA1A, EVL, EVPLL, EXOC2, EXOC3L2, EXT1, EXT2, F11R, F9, FAM107B, FAM117B, FAM120B, FAM133B, FAM135A, FAM167A, FAM177B, FAM219A, FAM241A, FAM3C, FAM53A, FAM78A, FAM81A, FAM86B2, FAM9C, FANCE, FANK1, FASN, FBLN1, FBRSL1, FBXL4, FBXL6, FBXO15, FBXO25, FBXO32, FBXO33, FBXO47, FCER1G, FCER2, FCGR1A, FCGR2A, FCHSD2, FCN1, FCRL1, FCRL3, FCRL4, FCRL5, FCRLB, FDFT1, FDX1, FERD3L, FEZ1, FFAR4, FGD2, FGD4, FGF1, FGF17, FGF3, FGF7, FGFR2, FGL1, FGR, FHDC1, FIBCD1, FILIP1L, FKBP5, FLNA, FLRT1, FMNL2, FMNL3, FNDC3B, FNIP2, FOSL2, FOXD4L4, FOXF1, FOXN2, FOXP2, FOXS1, FPR3, FRG2, FRG2B, FRMD1, FRMD4A, FRMD4B, FRMD5, FSD1L, FST, FURIN, FUS, FXR1, FXYD2, FYCO1, FYN, FZD5, GAB2, GABBR2, GABRA5, GADD45B, GALM, GALNT9, GARIN4, GAS2L1, GAS7, GATA3, GATA6, GATAD2B, GATB, GBE1, GCNT2, GCSAML, GDF6, GFPT1, GFPT2, GGNBP2, GHITM, GLB1L3, GLIPR1, GLO1, GLRX, GLUL, GMEB2, GMPR, GNA12, GNA15, GNAI2, GNAQ, GNAS, GNG2, GNPDA1, GNS, GOLGA7, GOLGA8A, GOLGA8B, GOLM1, GOLPH3, GOT2, GP1BA, GPAM, GPAT2, GPAT3, GPER1, GPHRA, GPHRB, GPR132, GPR141, GPR157, GPR171, GPR18, GPR26, GPR68, GPR88, GPSM3, GPT2, GRAMD1B, GRAMD2B, GRAMD4, GRAP2, GRB7, GRHL3, GRID1, GRIP2, GRK1, GRN, GSE1, GSK3B, GSR, GSTP1, GTF2F1, GTF2IRD1, GTF2IRD2B, GUCA2A, GUCY2D, GYG2, GYPC, H1-1, H3Y1, H6PD, HAAO, HAPLN4, HAPSTR1, HAS2, HAT1, HBEGF, HCRT, HCRTR2, HDAC10, HDAC5, HDDC2, HDGFL2, HDX, HELZ2, HES1, HEXB, HHEX, HHIPL2, HK2, HK3, HLA-E, HMG20A, HPF1, HRH2, HS3ST2, HS6ST2, HSD17B7, HSH2D, HSPA4L, HSPA9, HSPG2, HTR1F, HTR7, HUWE1, HVCN1, HYLS1, ICA1, ICAM4, ICOS, IDH1, IFITM5, IFNA5, IFNGR1, IFNGR2, IFNLR1, IFT57, IFT70B, IGF1, IGFBP7, IHH, IKZF1, IL10RA, IL12RB1, IL17F, IL17RA, IL19, IL1A, IL1R1, IL1RN, IL20RA, IL21R, IL22RA2, IL2RA, IL3, IL4I1, IL6R, IL7R, ILDR1, ING2, INO80D, INPP5A, INPP5B, INPP5F, INSYN2B, IP6K3, IQSEC1, IRAG1, IRF1, IRF2BP1, IRF4, IRS2, IRX5, ISCA2, ISCU, ISYNA1, ITGA5, ITGA6, ITGB3, ITGB6, ITGB7, ITM2A, ITPKA, ITPRIP, ITPRIPL1, ITSN1, IVD, IWS1, JAK1, JAK2, JARID2, JMJD1C, JPH2, KANK1, KAZN, KBTBD7, KCMF1, KCNA2, KCNAB2, KCNE4, KCNG2, KCNH5, KCNH7, KCNJ1, KCNMB4, KCNQ1, KCNQ3, KCNS2, KCNU1, KCNV2, KCTD12, KCTD4, KCTD7, KDM2B, KDM4C, KDM6A, KDM6B, KDM8, KEAP1, KIAA0825, KIAA0930, KIAA1586, KIF13A, KIF20A, KIF25, KIT, KLC3, KLF13, KLF2, KLF4, KLF5, KLF6, KLF9, KLHL12, KLHL24, KLHL29, KLHL38, KLHL5, KLRD1, KLRK1, KMO, KMT2A, KRABD4, KREMEN1, KREMEN2, KRI1, KRR1, KRTAP12-3, KRTAP4-9, KSR1, KYAT3, LACC1, LACTB, LAMA1, LAMA3, LAMC3, LAP3, LAPTM5, LARP4B, LASP1, LAT2, LAYN, LBHD2, LCA5, LCP1, LCP2, LDLR, LDLRAD2, LDLRAP1, LENEP, LENG8, LFNG, LGALS1, LGALS7, LHFPL2, LHX2, LHX3, LILRB1, LIMD1, LIMS1, LIX1L, LLPH, LMBR1, LMBRD1, LMNA, LMO1, LMO2, LMTK2, LNPEP, LOC102723451, LPAR1, LPIN1, LPO, LRCH4, LRFN5, LRIG1, LRIG3, LRMDA, LRP12, LRRC17, LRRC20, LRRC32, LRRC49, LRRC4C, LRRC8B, LRRCC1, LRRK1, LRRN1, LSM10, LSM14A, LSM6, LSMEM1, LTA, LY6H, LY6L, LY86, LY9, LYL1, LYN, LYST, MACROH2A2, MAD1L1, MAFF, MAFG, MAG, MAGEF1, MAGIX, MAN1A1, MAP1B, MAP1LC3B2, MAP1S, MAP3K20, MAP3K7CL, MAP6D1, MAPK1, MAPK6, MAPK7, MARCKSL1, MARCO, MARK3, MARS1, MAST4, MAT2B, MATK, MB, MBP, MCC, MCEMP1, MCF2L2, MCFD2, MCM3, MCOLN2, MCTP1, MCTP2, MDFIC2, MEAF6, MECOM, MEF2D, MEGF10, MEOX1, MEP1A, METRNL, METTL22, METTL9, MEX3D, MFSD2A, MGAT2, MGAT4B, MGMT, MGP, MICAL3, MICU1, MICU2, MIF4GD, MINAR1, MIS18A, MIS18BP1, MKI67, MLPH, MLXIP, MMD, MMEL1, MMP17, MMP7, MMP9, MNAT1, MNT, MOGAT1, MORN3, MPC1, MPEG1, MPG, MPHOSPH10, MPND, MPP7, MPRIP, MRLN, MRO, MRPL36, MRPL48, MRPS15, MRPS18A, MRPS24, MRPS26, MS4A14, MS4A18, MS4A4A, MS4A6A, MSH6, MSL2, MSN, MT1F, MTERF2, MTHFD2, MTIF3, MTMR10, MTMR12, MTMR9, MTRES1, MTSS1, MTSS2, MTUS1, MUCL1, MVB12A, MXD3, MXI1, MYADM, MYCBP2, MYEOV, MYH14, MYH9, MYL10, MYL6B, MYLIP, MYO5A, MYO7A, N4BP1, N4BP2, NAA25, NACA, NACC2, NADK, NAGA, NAGK, NAMPT, NAP1L1, NAPA, NAPG, NARS2, NBEA, NBPF11, NBPF6, NCAPG2, NCF1, NCF2, NCK2, NCKAP1, NCOA2, NCOA7, NCOR2, NCR3LG1, NDFIP2, NDRG1, NDRG2, NDST3, NDUFC1, NDUFS6, NEDD1, NEDD4, NEDD4L, NEDD9, NEFL, NEGR1, NEK10, NEK6, NEK7, NELFA, NELL1, NEU4, NEURL2, NF1, NFE2, NFE2L1, NFE2L2, NFIA, NFKB2, NFKBIL1, NGLY1, NHLH2, NHSL1, NINJ2, NKIRAS1, NKX2-2, NKX2-3, NLGN4Y, NLN, NLRC3, NLRP3, NMBR, NME9, NOC4L, NOD1, NOL4L, NOS3, NOTCH2, NOVA1, NOXRED1, NPAP1, NPR3, NPS, NPTX2, NPY, NPY4R, NR1H2, NR3C1, NR5A2, NRDE2, NREP, NRIP1, NRP1, NRXN2, NT5DC3, NTAN1, NTM, NTPCR, NTRK1, NTRK2, NUCB2, NUDCD1, NUDT4B, NUDT7, NUGGC, NUP153, NUP210, NUS1, NXN, NXNL2, OAF, OAT, ODF1, OGFOD2, OGG1, OLFM1, OLFM2, OLFML2B, OLFML3, OLIG1, OOSP4B, OPCML, OPRK1, OR10A7, OR11G2, OR14J1, OR2J2, OR2T1, OR4F21, OR4N4, OR52K2, OR56A1, OR56B1, OR5AN1, OR6J1, OSBP2, OSBPL11, OSBPL5, OSM, OSR1, OSTN, OTUD5, OTULIN, OTULINL, OXER1, OXSM, P2RX1, P2RX7, P2RY10, P2RY11, P2RY14, P4HTM, PACC1, PACRG, PACSIN2, PAG1, PALLD, PALM2AKAP2, PARD3B, PARN, PARP8, PARVG, PBRM1, PBX1, PCBD2, PCBP3, PCDH7, PCDHGC5, PCGF3, PCM1, PCNX2, PCOLCE, PCYOX1L, PDCD1, PDCD5, PDE4A, PDE4B, PDE8B, PDGFC, PDGFD, PDLIM1, PDLIM2, PDP1, PDS5B, PDXK, PDZD8, PEDS1-UBE2V1, PEG10, PELI3, PEX14, PEX7, PGBD2, PGBD5, PHACTR2, PHACTR3, PHAF1, PHB1, PHETA1, PHLDA1, PHLDA3, PI15, PICALM, PIGR, PIK3AP1, PIK3R1, PIK3R5, PIK3R6, PILRA, PIM1, PIP4P2, PITPNA, PITPNM3, PJA2, PKDCC, PKIG, PKP4, PLA1A, PLA2G2F, PLA2G4A, PLA2G5, PLAT, PLAUR, PLD3, PLEC, PLEKHA1, PLEKHA2, PLEKHA6, PLEKHG1, PLEKHG3, PLEKHG4B, PLEKHG7, PLEKHO2, PLLP, PLOD3, PLPP5, PLSCR1, PLXDC2, PLXNA1, PLXNC1, PMAIP1, PMCH, PMF1, PMFBP1, PMM1, PNMA8B, PNOC, PNP, PNPLA3, PNPLA7, POC1A, POLR1A, POLR1B, POLR3GL, POMP, POT1, POTEA, PPCDC, PPM1M, PPP1CC, PPP1R12B, PPP1R14C, PPP1R15B, PPP1R27, PPP1R9B, PPP2R2D, PPP3R2, PPP4C, PPP6R2, PPP6R3, PPTC7, PRCP, PRDM1, PRDM11, PRDM2, PRDM8, PREP, PREPL, PREX1, PREX2, PRF1, PRKAG1, PRKAR1A, PRKCD, PRKCI, PRKCQ, PRKD2, PRKDC, PRLHR, PRLR, PRMT2IP, PRMT7, PRNP, PROS1, PROZ, PRR32, PRR5-ARHGAP8, PRRC1, PRRC2A, PRRG1, PRRT1B, PRSS22, PRSS38, PSAT1, PSCA, PSD3, PSMA2, PSMB1, PSTPIP1, PTCHD4, PTEN, PTGER2, PTGER4, PTGES, PTGIS, PTH1R, PTK2, PTK2B, PTMA, PTPN1, PTPN12, PTPN13, PTPN18, PTPN2, PTPN3, PTPN6, PTPRC, PTPRN2, PTPRS, PUM1, PXDNL, QPCTL, QSER1, QTMAN, RAB1A, RAB27A, RAB27B, RAB31, RAB35, RAB3D, RAB3GAP1, RAB5IF, RAB7A, RAB7B, RAC1, RAD18, RAG2, RALB, RALGDS, RALGPS1, RALY, RAP1GAP2, RAP2A, RAPGEF1, RAPH1, RARA, RARB, RARG, RARS2, RASA2, RASA3, RASGEF1C, RASGRF1, RASGRP2, RASSF2, RASSF5, RASSF6, RB1CC1, RBM24, RBM43, RBM46, RBM47, RBM6, RBMS1, RBPJ, RBSN, RCVRN, REEP1, REEP3, REEP6, RELT, REPS1, RERE, RESP18, RFC2, RFESD, RFLNB, RFT1, RFX3, RFX8, RGL1, RGL4, RGS1, RGS12, RGS18, RGS3, RGSL1, RHOU, RIBC2, RILPL2, RIMBP2, RIMS2, RIN1, RIN2, RIN3, RIPOR2, RMC1, RMDN3, RMI2, RNASE1, RNASE2, RNASE3, RNF103, RNF103-CHMP3, RNF111, RNF126, RNF139, RNF168, RNF19B, RNF216, RNF44, RNFT1, RNLS, RNPEPL1, ROPN1L, RORA, RORC, RPEL1, RPL10, RPL36AL, RPL41, RPL7L1, RPLP1, RPN1, RPS6KA1, RPS6KA2, RPS6KC1, RPS9, RPTOR, RRAD, RREB1, RRP9, RSL24D1, RSPH1, RSPO2, RSPO3, RSU1, RTN4, RUFY4, RUMY1, RUMY2, RUMY3, RUNX1, RUNX2, RUNX3, RXFP1, RXFP2, RXRA, RXRG, RYR1, S100A10, S100A6, S1PR1, S1PR3, SAC3D1, SACK1D, SALL2, SALL3, SAMD7, SAMHD1, SAR1A, SARDH, SASH1, SATB1, SAXO6, SAYSD1, SBNO2, SC5D, SCAF4, SCAND3, SCARB1, SCARF2, SCD, SCGB1C1, SCHIP1, SCML4, SCN5A, SCN7A, SCUBE3, SDC1, SDC2, SDCCAG8, SDE2, SDHAF1, SDHB, SDS, SELPLG, SEPHS2, SEPSECS, SERF2, SERPINB11, SERPINE1, SESN3, SET, SETBP1, SFMBT2, SFR1, SFRP2, SFT2D3, SFTPB, SFXN5, SGSH, SH2B1, SH2B2, SH3BGRL2, SH3BP1, SH3BP2, SH3BP5, SH3BP5L, SH3GL1, SH3GL2, SH3PXD2B, SHANK2, SHC4, SHISA2, SHLD1, SHOX2, SHROOM2, SIAH3, SIGLEC7, SIGLEC9, SIK1, SIKE1, SIM1, SIPA1L2, SIRPB1, SKA1, SKA2, SKIDA1, SLA, SLC12A3, SLC12A8, SLC13A5, SLC14A1, SLC15A1, SLC15A4, SLC16A14, SLC16A2, SLC16A5, SLC17A5, SLC17A7, SLC1A4, SLC22A23, SLC25A24, SLC25A37, SLC25A51, SLC25A52, SLC27A3, SLC2A1, SLC2A4RG, SLC30A7, SLC31A1, SLC32A1, SLC33A2, SLC35A5, SLC35D3, SLC35D4, SLC35F1, SLC35H1, SLC36A3, SLC38A1, SLC39A11, SLC40A1, SLC45A4, SLC46A2, SLC47A1, SLC4A2, SLC4A4, SLC50A1, SLC51A, SLC66A2, SLC6A11, SLC6A13, SLC7A10, SLC7A6OS, SLC9A8, SLCO4A1, SLCO4C1, SLIT1, SLIT2, SLITRK1, SMAD3, SMARCA2, SMCO4, SMG5, SMG6, SMIM10, SMIM12, SMIM29, SMIM3, SMOX, SMPD2, SMPD3, SMPDL3B, SMURF2, SMYD3, SNAI1, SNAI3, SNAP47, SNAPC3, SNRNP48, SNRPA, SNRPC, SNRPN, SNTB1, SNTB2, SNX10, SNX16, SNX17, SNX18, SNX20, SNX30, SNX9, SOCS2, SOCS3, SOD3, SORBS1, SORL1, SOWAHC, SP1, SPAG1, SPAG4, SPAG9, SPATA4, SPATA45, SPATA6L, SPATA9, SPATC1, SPIN1, SPMIP3, SPNS2, SPNS3, SPRING1, SPRY2, SPRY3, SPRY4, SPTSSB, SRC, SREBF1, SRGN, SRM, SRP54, SRSF5, SSH1, SSPN, SSR1, SSTR4, ST3GAL1, ST3GAL6, ST6GALNAC6, ST8SIA6, STAB1, STARD13, STARD8, STARD9, STAT6, STC2, STING1, STK10, STK11IP, STK24, STK39, STMND1, STOX2, STPG4, STT3B, STXBP5L, STYK1, SUB1, SUN2, SUPT3H, SVIL, SYNCRIP, SYNE2, SYNJ2, SYNPO2L, SYPL1, SYT15, SYT15B, SYT2, SYT6, SYTL5, TAC4, TACC1, TACC2, TAF13, TAF1B, TAGAP, TANGO6, TAS2R38, TASOR, TASP1, TBATA, TBC1D10A, TBC1D14, TBC1D16, TBC1D23, TBC1D4, TBC1D5, TBC1D8, TBCE, TBX4, TCF3, TCF7, TCF7L2, TCIRG1, TDRD12, TDRD15, TEAD3, TESC, TET2, TEX2, TEX264, TEX52, TFAM, TFAP2A, TFCP2L1, TFRC, TG, TGFA, TGFBR3, TGM2, TGM3, THADA, THAP1, THBS2, THEMIS2, THUMPD3, TIAL1, TIMD4, TIPE2, TIPE3, TK2, TLCD4, TLE2, TLE3, TLE4, TLE6, TLN1, TLR10, TLR2, TLR5, TM4SF20, TMBIM4, TMC5, TMCC1, TMCC2, TMCC3, TMEM100, TMEM102, TMEM108, TMEM120B, TMEM130, TMEM131, TMEM132B, TMEM14A, TMEM170B, TMEM18, TMEM229B, TMEM242, TMEM255B, TMEM263, TMEM272, TMEM42, TMEM45A, TMEM74, TMIGD1, TMPRSS13, TMPRSS9, TMSB10, TMX3, TNC, TNFAIP8, TNFRSF10D, TNFRSF21, TNFSF11, TNFSF18, TNFSF8, TNRC6C, TNS3, TNXB, TOM1, TOP3A, TOP3B, TOPAZ1, TP53RK, TPD52L2, TPM1, TPP1, TPPP3, TPR, TPRKB, TPST2, TRAF3IP2, TRAF3IP3, TRAF4, TRAFD1, TRAK1, TRAP1, TREH, TRERF1, TRIM26, TRIM42, TRIM44, TRIM8, TRMT10A, TRPM8, TRPS1, TRPT1, TSBP1, TSC22D3, TSGA10IP, TSHZ2, TSPAN14, TSPAN16, TSPAN33, TSPAN9, TTC28, TTC34, TTC39C, TTC7A, TTK, TTLL11, TUBA1A, TUBA8, TUBB2A, TUBB2B, TUBB8, TUBGCP3, TULP4, TUT7, TXNDC12, TYK2, TYROBP, TYW5, UBAC1, UBE2E1, UBE2J1, UBE2R2, UBL3, UBN2, UBR7, UCK2, UCN3, UCP3, UFL1, UGCG, ULK4, UNC13A, UNC50, UNC5D, UNK, UNKL, UPB1, UPK3A, UQCC2, URAD, USF1, USP31, USP32, USP48, USP9X, UTP11, VAPA, VASP, VAV1, VAV3, VCL, VGLL4, VIM, VIPR1, VLDLR, VPS25, VSIR, WASHC2A, WBP1L, WDFY4, WDR1, WDR11, WDR20, WDR25, WDR45B, WDR55, WDR7, WHRN, WIPF1, WNK2, WNT11, WNT7B, WTAP, XAF1, XIRP1, XKR3, XKR9, XRRA1, XYLT1, YBEY, YES1, YIPF5, YPEL5, YTHDF3, YWHAQ, YWHAZ, ZBTB10, ZBTB16, ZBTB7A, ZC3HAV1, ZDHHC14, ZFHX4, ZFR2, ZFYVE28, ZFYVE9, ZGLP1, ZHX2, ZNF146, ZNF175, ZNF181, ZNF202, ZNF280B, ZNF292, ZNF318, ZNF320, ZNF333, ZNF395, ZNF397, ZNF429, ZNF44, ZNF440, ZNF443, ZNF446, ZNF493, ZNF507, ZNF543, ZNF557, ZNF561, ZNF585A, ZNF595, ZNF596, ZNF608, ZNF627, ZNF648, ZNF670, ZNF683, ZNF69, ZNF706, ZNF750, ZNF780A, ZNF791, ZNF81, ZNF821, ZNRF2, ZNRF4, ZSCAN20, ZSCAN4, ZSCAN5A, ZYG11B
